Paper: PMC11295672
Gene lists read by software from the paper's tables and supplementary files (Rummagene). Names were converted to human gene symbols, whatever the organism studied; row order is not kept.

Column: 12985_2024_Article_2432.nxml-Table_2-Gene
Genes (19): CCL22, MMP12, HMGB2, BMP3, FBLN1, CST6, S100A7, CLU, RNASE7, CTF1, S100A8, PLAU, TGM2, BPIFB1, S100A9, SULF2, ACE2, PDGFA, CCL17

Column: 12985_2024_2432_MOESM1_ESM.docx-0-Gene
Genes (52): GAPDH, MGAM, MMP12, STC2, IL7R, BPIFB1, IL1A, AMY2B, IL1B, BMP3, LAMB2, PDGFA, S100A8, TG, PSG5, FBLN1, LGALS1, CCL22, ACE2, IL33R, CLCA2, CTF1, SPOCK2, CST6, CLEC3A, SULF2, TGFB2, FGFBP3, CD74, MFGE8, S100A7, S100A9, RNASE7, HMGB2, NRP1, TNFSF15, PGLYRP4, CCL17, GDF15, IGFBP3, CLU, ARTN, PDGFD, TNXB, FGF2, TGM2, ISLR, CEMIP, NTN4, PLAU, PSAPL1, ECM2
